Source: Rummagene, which extracts columns of genes from supplementary tables. Genes are given as human symbols even where the study used another organism, and not in the table's order.

Genes (22): ADAMTS20, AFF3, AHNAK2, AMBRA1, ARID2, CNTNAP3B, DHX15, GZMH, HCAR2, KRTAP13-1, LRRK2, MUC5B, NBPF12, PRAC2, PRKCD, RUBCN, SLC19A3, SULF2, SYNE4, TAF1, TOX3, VCX3A
Column: DataSheet_1.xlsx-Table_S2A-Table_S2A_Non-synonymous_somatic_mutations_detected_in_the_model
Caption: represented in both samples. GSEA was performed using gene sets from MsigDB library. See **Supplementary Table 4**  Gene set enrichment analysis based on genes differentially expressed in the comparison between model and tissue. Gene sets enriched in the tumor tissue and reported in are highlighted in light orange; gene sets enriched in model and reported in are highlighted in light green; gene sets that do not show enrichment in either tumor or model are highlighted in light blue  Click here for additional data file

Genes (23): ADAMTS20, AHNAK2, AMBRA1, ARID2, DHX15, EMILIN2, FETUB, GGTLC2, KRTAP13-1, LRRK2, LZTS2, MUC5B, PRAC2, PRKCD, PYCR2, QRICH2, RUBCN, SLC19A3, SULF2, SYNE4, TAF1, TOX3, ZXDB
Column: DataSheet_1.xlsx-Table_S2B-Table_S2A_Non-synonymous_somatic_mutations_detected_in_the_parental_tissue

Genes (1167): A2M, ABCA6, ABCA8, ABCA9, ABCB1, ABCC8, ABCC9, ABI3, ABI3BP, ABLIM3, ABTB3, ACKR1, ACSL6, ACSS3, ACTA2, ACTG2, ACTL6B, ADAM12, ADAM19, ADAM23, ADAM33, ADAMDEC1, ADAMTS10, ADAMTS12, ADAMTS14, ADAMTS15, ADAMTS18, ADAMTS2, ADAMTS3, ADAMTS5, ADAMTSL1, ADAMTSL2, ADAMTSL3, ADARB2, ADCY5, ADD2, ADGRA1, ADGRA2, ADGRD1, ADGRE2, ADGRF1, ADGRF3, ADGRF5, ADGRG2, ADGRL4, ADH1B, ADH1C, ADM, ADM2, ADORA3, ADPRH, AEBP1, AFAP1L1, AFF3, AGR2, AGR3, AGT, AGTR2, AIF1, AJUBA, AK4, AKR1B10, AKR1C1, ALDH3A1, ALLC, ALOX5AP, ALPL, AMER3, AMIGO2, ANGPT1, ANGPT2, ANGPTL1, ANGPTL2, ANGPTL4, ANK2, ANKRD18B, ANKRD33B, ANKRD35, ANKRD65, ANKS1B, ANO3, ANPEP, ANTXR1, ANXA10, ANXA3, AOAH, AOC1, AOC3, AOX1, APCDD1, APLNR, APOBEC3C, APOD, APOE, APOL3, AQP1, AQP2, AR, AREG, ARHGAP15, ARHGAP6, ARHGAP9, ARHGDIB, ARHGEF15, ARHGEF4, ART4, ASCL1, ASGR1, ASGR2, ASPN, ASPNAT, ATOH1, ATP10A, ATP10B, ATP13A4, ATP1A2, ATP1B2, ATP8B4, AVPR1B, B3GNT6, BARX1, BCHE, BCL2L10, BCL2L14, BCL6B, BEND6, BGN, BHLHE22, BHMT2, BIN2, BMP5, BNC2, BNIP5, BOC, BPIFB1, BST1, BTK, BTNL3, C11orf86, C11orf96, C16orf54, C1QA, C1QB, C1QC, C1QTNF2, C1QTNF7, C1S, C3, C3AR1, C4BPB, C6orf58, C7, C9orf152, CA1, CA12, CA2, CACNA1B, CACNA1C, CACNA1I, CACNB2, CACNG4, CADPS, CALD1, CALHM5, CAMK2B, CAPN8, CARD11, CASP5, CASR, CBLN2, CCDC154, CCDC3, CCDC8, CCDC80, CCDC92B, CCK, CCL19, CCL20, CCL21, CCL5, CCN4, CCR1, CCR5, CCR7, CD163, CD163L1, CD180, CD2, CD200, CD209, CD248, CD28, CD300A, CD33, CD34, CD38, CD3D, CD3E, CD4, CD48, CD52, CD53, CD6, CD69, CD70, CD84, CD86, CD93, CD96, CDH11, CDH12, CDH13, CDH22, CDH5, CDHR3, CDO1, CEACAM18, CEACAM5, CEACAM6, CELF4, CFAP90, CFH, CGNL1, CHADL, CHL1, CHODL, CHP2, CHRD, CHRDL1, CHRM4, CHST1, CHST8, CHSY3, CIDEC, CLCA1, CLDN11, CLDN2, CLDN5, CLEC10A, CLEC11A, CLEC14A, CLEC1A, CLEC4E, CLEC7A, CLMP, CLSTN2, CMKLR1, CMTM3, CNN1, CNRIP1, CNTN2, CNTN4, COL10A1, COL11A1, COL12A1, COL14A1, COL15A1, COL17A1, COL1A1, COL1A2, COL21A1, COL22A1, COL23A1, COL28A1, COL3A1, COL4A1, COL4A2, COL4A3, COL4A4, COL5A1, COL5A2, COL6A2, COL6A3, COL8A1, COL8A2, COL9A2, COLEC12, COX7A1, COXFA4L3, CPED1, CPLX2, CPT1C, CPVL, CPXM1, CPXM2, CR1, CREB3L3, CRISP3, CRISPLD1, CRISPLD2, CRLF1, CRMP1, CRYAB, CRYBG2, CSF1R, CSF2RB, CSF3R, CSMD1, CSMD2, CSPG4, CSRNP3, CTHRC1, CTNNA2, CTSE, CXCL10, CXCL12, CXCL14, CXCL9, CYBRD1, CYGB, CYP1A1, CYP26B1, CYP2B6, CYP2S1, CYP7B1, CYRIA, CYS1, CYSLTR1, CYTH4, CYYR1, DAAM2, DAB2, DACT3, DCDC2C, DCHS1, DCLK1, DCN, DDC, DDR2, DENND2A, DHRS9, DIO2, DIPK2B, DISP3, DKK1, DKK3, DNASE1L3, DOCK2, DOK2, DPP6, DPT, DPYSL4, DRD2, DSCAM, DSCAML1, DUOX2, DUOXA2, DUSP26, DUSP4, DYSF, DZIP1, EBF3, ECM2, EDNRA, EDNRB, EFEMP1, EFNA2, EFS, EGFLAM, EGLN3, ELFN1, ELMO1, ELN, EMCN, EMILIN1, ENOX1, EPB41L3, EPHA2, EPHA3, EPS8L1, ERG, ERN2, ERP27, ESM1, ESR1, EVC, EVC2, EVI2A, EXOC3L2, F13A1, F2RL2, F2RL3, FABP1, FABP2, FAM107A, FAM163A, FAM180A, FAM20A, FAM3D, FAP, FBLN2, FBLN5, FBN1, FBXL7, FCER1A, FCGBP, FCGR1A, FCGR2A, FCGR2B, FCGR3A, FER1L6, FERMT1, FES, FEZF1, FFAR3, FGD5, FGF19, FGF7, FGL2, FGR, FHL1, FHL5, FIBIN, FILIP1L, FLACC1, FLI1, FLNC, FLRT1, FLT1, FLT4, FN1, FNDC1, FOLH1, FOLR2, FOSB, FOXL1, FOXQ1, FOXS1, FPR1, FPR3, FRMPD2, FRZB, FSTL1, FSTL4, FUT3, FXYD2, FXYD6, FYB1, GAB3, GABBR2, GABRA5, GABRE, GALNT15, GALNT16, GALNT5, GAPT, GAS7, GASK1A, GBA3, GBGT1, GBP4, GBP5, GCG, GCNT3, GDA, GDF10, GDF15, GFPT2, GFRA2, GGT5, GGTA1, GIMAP1, GIMAP4, GIMAP5, GIMAP6, GIMAP7, GIMAP8, GIPC3, GJA1, GJA4, GJB6, GKN2, GLI1, GLI3, GLIPR2, GLP2R, GLT8D2, GMFG, GNB4, GNG11, GP2, GPA33, GPC3, GPIHBP1, GPNMB, GPR148, GPR149, GPR183, GPR34, GPR4, GPR82, GPRASP1, GPRC5A, GPX7, GPX8, GRAP2, GRB10, GRIA2, GRIK3, GRM1, GRM4, GSPT2, GSTA1, GSTA2, GSTM1, GSTM5, GYPC, GZMK, HACD4, HAP1, HCLS1, HES2, HEY1, HEYL, HGF, HHEX, HHIP, HHLA2, HIF3A, HK2, HK3, HKDC1, HLA-DOA, HLA-DPA1, HLA-DPB1, HMCN1, HMCN2, HMGCS2, HOPX, HOXA13, HOXC12, HRH2, HS3ST4, HSD11B1, HSD17B2, HTR2A, HTR2B, HTR4, HTRA3, ID1, IFI16, IFI44L, IGF2BP3, IGFBP5, IGFBP6, IGFBP7, IGFN1, IGSF21, IKZF1, IKZF3, IL10RA, IL12A, IL12RB1, IL16, IL1RN, IL2RA, IL2RB, IL34, IL36R, IL7R, INAVA, INHBA, INMT, INSRR, IPCEF1, IQSEC3, IRAG1, IRAK3, ISLR, ITGA11, ITGA4, ITGA8, ITGA9, ITGAM, ITGAX, ITGB4, ITGB6, ITGBL1, ITIH1, ITIH5, ITK, ITLN1, ITM2A, ITPKB, JAKMIP3, JCHAIN, JPH4, KCNA1, KCNB1, KCNC1, KCNE3, KCNE4, KCNH6, KCNIP1, KCNJ5, KCNJ8, KCNK17, KCNK5, KCNMB1, KCNMB2, KCNN4, KCNQ3, KCNS2, KCNT2, KCNV1, KDR, KIAA0319, KIAA1755, KIRREL1, KIRREL3, KL, KLHL29, KLHL6, KLK1, KLK10, KLK6, KNDC1, KRT4, KRT80, LAD1, LAIR1, LAMA2, LAMA4, LAMB3, LAMC2, LAMC3, LAMP5, LAPTM5, LAYN, LCN2, LCP1, LCP2, LDB2, LEMD1, LGI2, LGI3, LHX5, LIF, LILRB2, LILRB4, LIMS2, LINGO1, LIPH, LMOD1, LOC124903372, LOX, LPAR6, LRRC15, LRRC17, LRRC19, LRRC25, LRRC31, LRRC32, LRRK2, LSP1, LST1, LTBP2, LUM, LY86, LY96, LYZ, LZTS1, MAFB, MALL, MAN1C1, MAP1A, MAP6, MBOAT4, MC4R, MCAM, MDFIC, MEDAG, MEIS3, MEOX2, MFAP2, MFAP4, MFAP5, MGP, MICU3, MILR1, MINDY3, MME, MMP1, MMP19, MMP2, MMP7, MMP9, MMRN2, MNDA, MOGAT2, MOGAT3, MPEG1, MPPED1, MRC1, MRC2, MRGPRF, MS4A1, MS4A14, MS4A4A, MS4A4E, MS4A6A, MS4A7, MSC, MSN, MSR1, MT1G, MT1M, MTTP, MUC17, MUC2, MUC5AC, MUC7, MUSK, MXRA5, MYCT1, MYEOV, MYH11, MYL3, MYL9, MYLK, MYO1G, MYO7A, MYOCD, MYOZ3, MYRIP, NACAD, NAGS, NALCN, NAV2, NCF1, NCF2, NCF4, NCKAP1L, NDNF, NECAB2, NEGR1, NES, NEXN, NGFR, NHSL2, NID2, NKX2-1, NKX6-2, NLGN4X, NLRP1, NLRP3, NMUR1, NMUR2, NNMT, NOTCH3, NOTCH4, NOX4, NPR1, NPR3, NPY1R, NPY4R, NPY5R, NRK, NRSN1, NTF3, NTM, NTN1, NTRK3, NUDT11, NWD1, NXPH3, NYAP1, OAS2, OCA2, ODAM, OGN, OLFM3, OLFM4, OLFML1, OLFML2A, OLFML2B, OLFML3, OMD, ONECUT3, OPRM1, OSMR, OVCH1, P2RX7, P2RY13, P2RY14, PABPC4L, PABPC5, PALD1, PAMR1, PAPPA, PAQR5, PARP15, PARVG, PCDH18, PCDH8, PCDHB1, PCDHB7, PCDHGA12, PCDHGA2, PCDHGC4, PCK1, PCSK2, PCSK9, PDCD1LG2, PDE1A, PDE1C, PDE3A, PDE7B, PDGFRA, PDGFRB, PDLIM3, PDZD2, PDZD4, PDZK1IP1, PDZRN4, PECAM1, PGM5, PGR, PHYHD1, PI15, PI16, PI3, PID1, PIEZO2, PIGR, PIK3R5, PIK3R6, PKD1L2, PKNOX2, PLAC8, PLAGL1, PLAT, PLBD1, PLCB2, PLCD3, PLCL1, PLD4, PLEK, PLEK2, PLEKHS1, PLN, PLPPR4, PLTP, PLVAP, PLXNA4, PNMA3, PNMA8A, PNMA8B, PNMT, PODN, POF1B, POSTN, POU3F1, PPP1R16B, PRELP, PREX1, PREX2, PRF1, PRICKLE2, PRKCB, PROCR, PROX1, PRR15, PRR16, PRR18, PRRT1B, PRRX1, PRSS35, PRSS8, PSAT1, PSCA, PSD3, PTCH2, PTGER3, PTGFR, PTGIR, PTGIS, PTN, PTPN7, PTPRC, PTPRT, PXDN, PYGO1, QSOX1, RAB27B, RAB31, RAB3B, RAB3IL1, RAB9B, RAMP2, RAMP3, RARRES2, RASA3, RASAL3, RASGRP1, RASGRP2, RASL12, RASSF2, RBMS3, RBP3, RBP7, RCSD1, RECK, REELD1, REG1B, REG3A, REG4, RERG, RFTN1, RFTN2, RFX6, RGCC, RGMA, RGS1, RGS18, RGS5, RHOH, RHOJ, RIC3, RIMS1, RIPPLY2, RNASE6, RNF128, RNF186, RNF224, ROBO4, ROS1, RTN4RL1, RXRG, S100A9, S100P, S1PR1, S1PR3, SALL1, SAMD11, SASH3, SCARA5, SCEL, SCG5, SCN3B, SCN7A, SCNN1B, SCRT2, SCTR, SCUBE2, SDK2, SDR16C5, SELPLG, SEMA5A, SEMA5B, SERPINB5, SERPINB7, SERPINE1, SERPINF1, SERPINF2, SERPING1, SEZ6, SEZ6L, SFRP1, SFRP2, SFRP4, SGCA, SGCD, SGIP1, SH3RF2, SHC3, SHE, SHH, SHISA3, SHROOM4, SIGLEC1, SIGLEC9, SIRPB2, SLA, SLAMF6, SLAMF7, SLAMF8, SLAMF9, SLC14A2, SLC15A3, SLC1A1, SLC24A3, SLC26A3, SLC26A7, SLC26A8, SLC26A9, SLC28A3, SLC2A2, SLC2A3, SLC30A10, SLC34A3, SLC35F3, SLC52A3, SLC6A1, SLC6A14, SLC6A7, SLC7A9, SLC8A2, SLC9A4, SLCO4A1, SLIT2, SLIT3, SLPI, SMIM10, SMIM31, SMO, SMOC2, SNAI2, SNAP25, SNTG1, SNX20, SOD3, SORCS2, SPARC, SPARCL1, SPDEF, SPI1, SPINK1, SPINK4, SPN, SPOCK1, SPOCK2, SPON1, SRGN, SRPX, SRSF12, SSC5D, ST18, ST6GALNAC1, ST8SIA3, ST8SIA4, STAB1, STC2, STEAP4, STK32A, STK32B, STMN3, STON1, STUM, STXBP5L, SULF1, SULT1B1, SV2B, SVEP1, SVOP, SYN1, SYN3, SYNDIG1, SYNPO2, SYT10, SYT4, SYT8, TAC1, TAFA5, TAGAP, TAGLN, TAL1, TAMALIN, TBX2, TBXA2R, TCEAL7, TCF23, TCF4, TCN1, TEK, TESPA1, TFAP2B, TFEC, TFF1, TFF2, TFF3, THBS2, THEMIS2, THSD7B, THY1, TIE1, TIMP3, TIPE3, TLR7, TLR8, TM4SF18, TMEM100, TMEM119, TMEM130, TMEM132B, TMEM132C, TMEM132D, TMEM132E, TMEM171, TMEM176B, TMEM200A, TMEM204, TMEM273, TMEM45B, TMEM92, TMPRSS15, TMPRSS4, TNFRSF10D, TNFRSF11A, TNFSF8, TNFSF9, TNR, TNS1, TNS4, TNXB, TOX2, TRABD2B, TRAF3IP3, TRDN, TREM2, TRIM15, TRIM29, TRIM31, TRPC4, TRPM2, TSPEAR, TSPOAP1, TSPYL5, TTR, TUB, TUBAL3, TYROBP, UGT1A1, UGT1A6, UGT2B15, UGT2B17, UNC5D, UNC79, UNC93A, UPK3A, VAT1L, VCAM1, VCAN, VGLL3, VILL, VSIG1, VSIG10L2, VSIG4, VSTM2A, VSTM4, VSX1, VTCN1, VWC2, VWF, WDFY4, WFDC1, WIPF1, XAF1, XKR4, XPNPEP2, ZAP70, ZBTB16, ZDHHC15, ZDHHC22, ZEB2, ZFR2, ZNF208, ZNF366, ZNF469, ZNF521, ZNF578, ZNF626, ZNF662, ZNF727, ZNF728, ZNF853, ZSCAN1
Column: DataSheet_1.xlsx-Table_S3-Table_S3_List_of_genes_differentially_expressed_between_the_model_and_the_tissue

Genes (1166): A2M, ABCA6, ABCA8, ABCA9, ABCB1, ABCC8, ABCC9, ABI3, ABI3BP, ABLIM3, ABTB3, ACKR1, ACSL6, ACSS3, ACTA2, ACTG2, ACTL6B, ADAM12, ADAM19, ADAM23, ADAM33, ADAMDEC1, ADAMTS10, ADAMTS12, ADAMTS14, ADAMTS15, ADAMTS18, ADAMTS2, ADAMTS3, ADAMTS5, ADAMTSL1, ADAMTSL2, ADAMTSL3, ADARB2, ADCY5, ADD2, ADGRA1, ADGRA2, ADGRD1, ADGRE2, ADGRF1, ADGRF3, ADGRF5, ADGRG2, ADGRL4, ADH1B, ADH1C, ADM, ADM2, ADORA3, ADPRH, AEBP1, AFAP1L1, AFF3, AGR2, AGR3, AGT, AGTR2, AIF1, AJUBA, AK4, AKR1B10, AKR1C1, ALDH3A1, ALLC, ALOX5AP, ALPL, AMER3, AMIGO2, ANGPT1, ANGPT2, ANGPTL1, ANGPTL2, ANGPTL4, ANK2, ANKRD18B, ANKRD33B, ANKRD35, ANKRD65, ANKS1B, ANO3, ANPEP, ANTXR1, ANXA10, ANXA3, AOAH, AOC1, AOC3, AOX1, APCDD1, APLNR, APOBEC3C, APOD, APOE, APOL3, AQP1, AQP2, AR, AREG, ARHGAP15, ARHGAP6, ARHGAP9, ARHGDIB, ARHGEF15, ARHGEF4, ART4, ASCL1, ASGR1, ASGR2, ASPN, ASPNAT, ATOH1, ATP10A, ATP10B, ATP13A4, ATP1A2, ATP1B2, ATP8B4, AVPR1B, B3GNT6, BARX1, BCHE, BCL2L10, BCL2L14, BCL6B, BEND6, BGN, BHLHE22, BHMT2, BIN2, BMP5, BNC2, BNIP5, BOC, BPIFB1, BST1, BTK, BTNL3, C11orf86, C11orf96, C16orf54, C1QA, C1QB, C1QC, C1QTNF2, C1QTNF7, C1S, C3, C3AR1, C4BPB, C6orf58, C7, C9orf152, CA1, CA12, CA2, CACNA1B, CACNA1C, CACNA1I, CACNB2, CACNG4, CADPS, CALD1, CALHM5, CAMK2B, CAPN8, CARD11, CASP5, CASR, CBLN2, CCDC154, CCDC3, CCDC8, CCDC80, CCK, CCL19, CCL20, CCL21, CCL5, CCN4, CCR1, CCR5, CCR7, CD163, CD163L1, CD180, CD2, CD200, CD209, CD248, CD28, CD300A, CD33, CD34, CD38, CD3D, CD3E, CD4, CD48, CD52, CD53, CD6, CD69, CD70, CD84, CD86, CD93, CD96, CDH11, CDH12, CDH13, CDH22, CDH5, CDHR3, CDO1, CEACAM18, CEACAM5, CEACAM6, CELF4, CFAP90, CFH, CGNL1, CHADL, CHL1, CHODL, CHP2, CHRD, CHRDL1, CHRM4, CHST1, CHST8, CHSY3, CIDEC, CLCA1, CLDN11, CLDN2, CLDN5, CLEC10A, CLEC11A, CLEC14A, CLEC1A, CLEC4E, CLEC7A, CLMP, CLSTN2, CMKLR1, CMTM3, CNN1, CNRIP1, CNTN2, CNTN4, COL10A1, COL11A1, COL12A1, COL14A1, COL15A1, COL17A1, COL1A1, COL1A2, COL21A1, COL22A1, COL23A1, COL28A1, COL3A1, COL4A1, COL4A2, COL4A3, COL4A4, COL5A1, COL5A2, COL6A2, COL6A3, COL8A1, COL8A2, COL9A2, COLEC12, COX7A1, COXFA4L3, CPED1, CPLX2, CPT1C, CPVL, CPXM1, CPXM2, CR1, CREB3L3, CRISP3, CRISPLD1, CRISPLD2, CRLF1, CRMP1, CRYAB, CRYBG2, CSF1R, CSF2RB, CSF3R, CSMD1, CSMD2, CSPG4, CSRNP3, CTHRC1, CTNNA2, CTSE, CXCL10, CXCL12, CXCL14, CXCL9, CYBRD1, CYGB, CYP1A1, CYP26B1, CYP2B6, CYP2S1, CYP7B1, CYRIA, CYS1, CYSLTR1, CYTH4, CYYR1, DAAM2, DAB2, DACT3, DCDC2C, DCHS1, DCLK1, DCN, DDC, DDR2, DENND2A, DHRS9, DIO2, DIPK2B, DISP3, DKK1, DKK3, DNASE1L3, DOCK2, DOK2, DPP6, DPT, DPYSL4, DRD2, DSCAM, DSCAML1, DUOX2, DUOXA2, DUSP26, DUSP4, DYSF, DZIP1, EBF3, ECM2, EDNRA, EDNRB, EFEMP1, EFNA2, EFS, EGFLAM, EGLN3, ELFN1, ELMO1, ELN, EMCN, EMILIN1, ENOX1, EPB41L3, EPHA2, EPHA3, EPS8L1, ERG, ERN2, ERP27, ESM1, ESR1, EVC, EVC2, EVI2A, EXOC3L2, F13A1, F2RL2, F2RL3, FABP1, FABP2, FAM107A, FAM163A, FAM180A, FAM20A, FAM3D, FAP, FBLN2, FBLN5, FBN1, FBXL7, FCER1A, FCGBP, FCGR1A, FCGR2A, FCGR2B, FCGR3A, FER1L6, FERMT1, FES, FEZF1, FFAR3, FGD5, FGF19, FGF7, FGL2, FGR, FHL1, FHL5, FIBIN, FILIP1L, FLACC1, FLI1, FLNC, FLRT1, FLT1, FLT4, FN1, FNDC1, FOLH1, FOLR2, FOSB, FOXL1, FOXQ1, FOXS1, FPR1, FPR3, FRMPD2, FRZB, FSTL1, FSTL4, FUT3, FXYD2, FXYD6, FYB1, GAB3, GABBR2, GABRA5, GABRE, GALNT15, GALNT16, GALNT5, GAPT, GAS7, GASK1A, GBA3, GBGT1, GBP4, GBP5, GCG, GCNT3, GDA, GDF10, GDF15, GFPT2, GFRA2, GGT5, GGTA1, GIMAP1, GIMAP4, GIMAP5, GIMAP6, GIMAP7, GIMAP8, GIPC3, GJA1, GJA4, GJB6, GKN2, GLI1, GLI3, GLIPR2, GLP2R, GLT8D2, GMFG, GNB4, GNG11, GP2, GPA33, GPC3, GPIHBP1, GPNMB, GPR148, GPR149, GPR183, GPR34, GPR4, GPR82, GPRASP1, GPRC5A, GPX7, GPX8, GRAP2, GRB10, GRIA2, GRIK3, GRM1, GRM4, GSPT2, GSTA1, GSTA2, GSTM1, GSTM5, GYPC, GZMK, HACD4, HAP1, HCLS1, HES2, HEY1, HEYL, HGF, HHEX, HHIP, HHLA2, HIF3A, HK2, HK3, HKDC1, HLA-DOA, HLA-DPA1, HLA-DPB1, HMCN1, HMCN2, HMGCS2, HOPX, HOXA13, HOXC12, HRH2, HS3ST4, HSD11B1, HSD17B2, HTR2A, HTR2B, HTR4, HTRA3, ID1, IFI16, IFI44L, IGF2BP3, IGFBP5, IGFBP6, IGFBP7, IGFN1, IGSF21, IKZF1, IKZF3, IL10RA, IL12A, IL12RB1, IL16, IL1RN, IL2RA, IL2RB, IL34, IL36R, IL7R, INAVA, INHBA, INMT, INSRR, IPCEF1, IQSEC3, IRAG1, IRAK3, ISLR, ITGA11, ITGA4, ITGA8, ITGA9, ITGAM, ITGAX, ITGB4, ITGB6, ITGBL1, ITIH1, ITIH5, ITK, ITLN1, ITM2A, ITPKB, JAKMIP3, JCHAIN, JPH4, KCNA1, KCNB1, KCNC1, KCNE3, KCNE4, KCNH6, KCNIP1, KCNJ5, KCNJ8, KCNK17, KCNK5, KCNMB1, KCNMB2, KCNN4, KCNQ3, KCNS2, KCNT2, KCNV1, KDR, KIAA0319, KIAA1755, KIRREL1, KIRREL3, KL, KLHL29, KLHL6, KLK1, KLK10, KLK6, KNDC1, KRT4, KRT80, LAD1, LAIR1, LAMA2, LAMA4, LAMB3, LAMC2, LAMC3, LAMP5, LAPTM5, LAYN, LCN2, LCP1, LCP2, LDB2, LEMD1, LGI2, LGI3, LHX5, LIF, LILRB2, LILRB4, LIMS2, LINGO1, LIPH, LMOD1, LOX, LPAR6, LRRC15, LRRC17, LRRC19, LRRC25, LRRC31, LRRC32, LRRK2, LSP1, LST1, LTBP2, LUM, LY86, LY96, LYZ, LZTS1, MAFB, MALL, MAN1C1, MAP1A, MAP6, MBOAT4, MC4R, MCAM, MDFIC, MEDAG, MEIS3, MEOX2, MFAP2, MFAP4, MFAP5, MGP, MICU3, MILR1, MINDY3, MME, MMP1, MMP19, MMP2, MMP7, MMP9, MMRN2, MNDA, MOGAT2, MOGAT3, MPEG1, MPPED1, MRC1, MRC2, MRGPRF, MS4A1, MS4A14, MS4A4A, MS4A4E, MS4A6A, MS4A7, MSC, MSN, MSR1, MT1G, MT1M, MTTP, MUC17, MUC2, MUC5AC, MUC7, MUSK, MXRA5, MYCT1, MYEOV, MYH11, MYL3, MYL9, MYLK, MYO1G, MYO7A, MYOCD, MYOZ3, MYRIP, NACAD, NAGS, NALCN, NAV2, NCF1, NCF2, NCF4, NCKAP1L, NCOR2, NDNF, NECAB2, NEGR1, NES, NEXN, NGFR, NHSL2, NID2, NKX2-1, NKX6-2, NLGN4X, NLRP1, NLRP3, NMUR1, NMUR2, NNMT, NOTCH3, NOTCH4, NOX4, NPR1, NPR3, NPY1R, NPY4R, NPY5R, NRK, NRSN1, NTF3, NTM, NTN1, NTRK3, NUDT11, NWD1, NXPH3, NYAP1, OAS2, OCA2, ODAM, OGN, OLFM3, OLFM4, OLFML1, OLFML2A, OLFML2B, OLFML3, OMD, ONECUT3, OPRM1, OSMR, OVCH1, P2RX7, P2RY13, P2RY14, PABPC4L, PABPC5, PALD1, PAMR1, PAPPA, PAQR5, PARP15, PARVG, PCDH18, PCDH8, PCDHB1, PCDHB7, PCDHGA12, PCDHGA2, PCDHGC4, PCK1, PCSK2, PCSK9, PDCD1LG2, PDE1A, PDE1C, PDE3A, PDE7B, PDGFRA, PDGFRB, PDLIM3, PDZD2, PDZD4, PDZK1IP1, PDZRN4, PECAM1, PGM5, PGR, PHYHD1, PI15, PI16, PI3, PID1, PIEZO2, PIGR, PIK3R5, PIK3R6, PKD1L2, PKNOX2, PLAC8, PLAGL1, PLAT, PLBD1, PLCB2, PLCD3, PLCL1, PLD4, PLEK, PLEK2, PLEKHS1, PLN, PLPPR4, PLTP, PLVAP, PLXNA4, PNMA3, PNMA8A, PNMA8B, PNMT, PODN, POF1B, POSTN, POU3F1, PPP1R16B, PRELP, PREX1, PREX2, PRF1, PRICKLE2, PRKCB, PROCR, PROX1, PRR15, PRR16, PRR18, PRRT1B, PRRX1, PRSS35, PRSS8, PSAT1, PSCA, PSD3, PTCH2, PTGER3, PTGFR, PTGIR, PTGIS, PTN, PTPN7, PTPRC, PTPRT, PXDN, PYGO1, QSOX1, RAB27B, RAB31, RAB3B, RAB3IL1, RAB9B, RAMP2, RAMP3, RARRES2, RASA3, RASAL3, RASGRP1, RASGRP2, RASL12, RASSF2, RBMS3, RBP3, RBP7, RCSD1, RECK, REELD1, REG1B, REG3A, REG4, RERG, RFTN1, RFTN2, RFX6, RGCC, RGMA, RGS1, RGS18, RGS5, RHOH, RHOJ, RIC3, RIMS1, RIPPLY2, RNASE6, RNF128, RNF186, RNF224, ROBO4, ROS1, RTN4RL1, RXRG, S100A9, S100P, S1PR1, S1PR3, SALL1, SAMD11, SASH3, SCARA5, SCEL, SCG5, SCN3B, SCN7A, SCNN1B, SCRT2, SCTR, SCUBE2, SDK2, SDR16C5, SELPLG, SEMA5A, SEMA5B, SERPINB5, SERPINB7, SERPINE1, SERPINF1, SERPINF2, SERPING1, SEZ6, SEZ6L, SFRP1, SFRP2, SFRP4, SGCA, SGCD, SGIP1, SH3RF2, SHC3, SHE, SHH, SHISA3, SHROOM4, SIGLEC1, SIGLEC9, SIRPB2, SLA, SLAMF6, SLAMF7, SLAMF8, SLAMF9, SLC14A2, SLC15A3, SLC1A1, SLC24A3, SLC26A3, SLC26A7, SLC26A8, SLC26A9, SLC28A3, SLC2A2, SLC2A3, SLC30A10, SLC34A3, SLC35F3, SLC52A3, SLC6A1, SLC6A14, SLC6A7, SLC7A9, SLC8A2, SLC9A4, SLCO4A1, SLIT2, SLIT3, SLPI, SMIM10, SMIM31, SMO, SMOC2, SNAI2, SNAP25, SNTG1, SNX20, SOD3, SORCS2, SPARC, SPARCL1, SPDEF, SPI1, SPINK1, SPINK4, SPN, SPOCK1, SPOCK2, SPON1, SRGN, SRPX, SRSF12, SSC5D, ST18, ST6GALNAC1, ST8SIA3, ST8SIA4, STAB1, STC2, STEAP4, STK32A, STK32B, STMN3, STON1, STUM, STXBP5L, SULF1, SULT1B1, SV2B, SVEP1, SVOP, SYN1, SYN3, SYNDIG1, SYNPO2, SYT10, SYT4, SYT8, TAC1, TAFA5, TAGAP, TAGLN, TAL1, TAMALIN, TBX2, TBXA2R, TCEAL7, TCF23, TCF4, TCN1, TEK, TESPA1, TFAP2B, TFEC, TFF1, TFF2, TFF3, THBS2, THEMIS2, THSD7B, THY1, TIE1, TIMP3, TIPE3, TLR7, TLR8, TM4SF18, TMEM100, TMEM119, TMEM130, TMEM132B, TMEM132C, TMEM132D, TMEM132E, TMEM171, TMEM176B, TMEM200A, TMEM204, TMEM273, TMEM45B, TMEM92, TMPRSS15, TMPRSS4, TNFRSF10D, TNFRSF11A, TNFSF8, TNFSF9, TNR, TNS1, TNS4, TNXB, TOX2, TRABD2B, TRAF3IP3, TRDN, TREM2, TRIM15, TRIM29, TRIM31, TRPC4, TRPM2, TSPEAR, TSPOAP1, TSPYL5, TTR, TUB, TUBAL3, TYROBP, UGT1A1, UGT1A6, UGT2B15, UGT2B17, UNC5D, UNC79, UNC93A, UPK3A, VAT1L, VCAM1, VCAN, VGLL3, VILL, VSIG1, VSIG10L2, VSIG4, VSTM2A, VSTM4, VSX1, VTCN1, VWC2, VWF, WDFY4, WFDC1, WIPF1, XAF1, XKR4, XPNPEP2, ZAP70, ZBTB16, ZDHHC15, ZDHHC22, ZEB2, ZFR2, ZNF208, ZNF366, ZNF469, ZNF521, ZNF578, ZNF626, ZNF662, ZNF727, ZNF728, ZNF853, ZSCAN1
Column: DataSheet_1.xlsx-Table_S3-Unnamed_3

Paper: PMC10112019
